Paper: PMC3428840
Gene lists read by software from the paper's tables and supplementary files (Rummagene). Names were converted to human gene symbols, whatever the organism studied; row order is not kept.

Column: v1.xml-Table_1-Systematic_name
Genes (42): CCL25 CXCL1 CCL17 PPBP CCL26 CXCL12 CCL3 CCL1 CXCL2 CXCL9 CXCL16 CXCL14 CCL24 CCL27 CCL19 CCL14 CCL20 CXCL3 CCL13 CCL2 CCL7 CXCL10 XCL2 CCL16 CXCL13 CCL15 CCL5 CXCL8 CCL23 CCL28 CXCL5 CCL11 PF4 CCL8 CCL4 XCL1 CCL18 CCL21 CXCL6 CCL22 CXCL11 CX3CL1

Column: v1.xml-Table_1-Chemokinereceptor_s
Genes (15): CCR10 CCR3 CCR5 CXCR6 CCR8 CCR1 CXCR3 CXCR2 CCR2 CXCR4 XCR1 CCR4 CCR6 CX3CR1 CXCR5
